Gene lists read by software from the paper's tables and supplementary files (Rummagene). Names were converted to human gene symbols, whatever the organism studied; row order is not kept.

Genes (9): DDX17, DDX5, EWSR1, FUS, RB1, STK38, TAF15, TFDP1, TFDP2
Column: ijms-25-13251.nxml-Table_1-Name

Paper: PMC11675670
